Paper: PMC13194650
Gene lists read by software from the paper's tables and supplementary files (Rummagene). Names were converted to human gene symbols, whatever the organism studied; row order is not kept.

Column: mmc5.xlsx-GO_unique_WT_KDM5A_binders-Unnamed_1
Genes (10): MT-ND2 MT-ND4 MT-ND5 NDUFA10 NDUFA12 NDUFA5 NDUFA8 NDUFB5 NDUFB6 NDUFV1

Column: mmc5.xlsx-GO_unique_WT_KDM5A_binders-Unnamed_3
Genes (12): CBR4 COX15 MT-ND2 MT-ND4 MT-ND5 NDUFA10 NDUFA12 NDUFA5 NDUFA8 NDUFB5 NDUFB6 NDUFV1

Column: mmc5.xlsx-GO_unique_WT_KDM5A_binders-Unnamed_5; mmc5.xlsx-GO_unique_WT_KDM5A_binders-Unnamed_13
Genes (13): ECSIT MT-ND2 MT-ND4 MT-ND5 NDUFA10 NDUFA12 NDUFA5 NDUFA8 NDUFAF4 NDUFB11 NDUFB5 NDUFB6 TMEM126A

Column: mmc5.xlsx-GO_unique_WT_KDM5A_binders-Unnamed_7
Genes (14): ASPH COX15 MT-ND2 MT-ND4 MT-ND5 NDUFA10 NDUFA12 NDUFA5 NDUFA8 NDUFB5 NDUFB6 NDUFV1 SDHA UQCRH

Column: mmc5.xlsx-GO_unique_WT_KDM5A_binders-Unnamed_9
Genes (15): ATP5MG ATP5PB COX15 MT-ND2 MT-ND4 MT-ND5 NDUFA10 NDUFA12 NDUFA5 NDUFA8 NDUFB5 NDUFB6 NDUFV1 SLC25A4 UQCRH

Column: mmc5.xlsx-GO_unique_WT_KDM5A_binders-Unnamed_11; mmc5.xlsx-GO_unique_WT_KDM5A_binders-Unnamed_15; mmc5.xlsx-GO_unique_WT_KDM5A_binders-Unnamed_33
Genes (15): ATP5MG ATP5MJ ATP5PB MT-ND2 MT-ND4 MT-ND5 NDUFA10 NDUFA12 NDUFA5 NDUFA8 NDUFB11 NDUFB5 NDUFB6 NDUFV1 SDHA

Column: mmc5.xlsx-GO_unique_WT_KDM5A_binders-Unnamed_17
Genes (16): COX6C GPD2 MT-ND2 MT-ND4 MT-ND5 MTCH2 NDUFA10 NDUFA12 NDUFA5 NDUFA8 NDUFB5 NDUFB6 NDUFV1 SDHA SLC1A3 UQCRH

Column: mmc5.xlsx-GO_unique_WT_KDM5A_binders-Unnamed_19
Genes (17): ATP5MG ATP5PB COX6C MT-ND2 MT-ND4 MT-ND5 MTCH2 NDUFA10 NDUFA12 NDUFA5 NDUFA8 NDUFB11 NDUFB5 NDUFB6 NDUFV1 SDHA UQCRH

Column: mmc5.xlsx-GO_unique_WT_KDM5A_binders-Unnamed_21
Genes (13): MRPL10 MRPL11 MRPL23 MRPL46 MRPL54 MRPS10 MRPS24 MRPS34 RPL22L1 RPL38 RPLP2 RPS15 RPS27A

Column: mmc5.xlsx-GO_unique_WT_KDM5A_binders-Unnamed_23
Genes (5): KPNA4 KPNB1 NUP214 RANBP6 TNPO1

Column: mmc5.xlsx-GO_unique_WT_KDM5A_binders-Unnamed_25
Genes (12): BOP1 EEF2 FMR1 GUF1 HNRNPU IFRD2 PRPF31 RPLP2 SEC61A1 SNRPB USP16 XPO5

Column: mmc5.xlsx-GO_unique_WT_KDM5A_binders-Unnamed_27
Genes (34): ATR BOP1 DDX18 DDX31 DDX47 DDX49 DDX54 EMG1 EXOSC7 GCFC2 GNL2 MCTS1 MRPL10 MRTO4 NHP2 NOL10 NOP9 NUCLEOLIN PAK1IP1 PIN4 POP5 PRPF31 PRPF8 RPL38 RPS15 SNRNP200 SNRPB SRSF10 SURF6 USP16 UTP14A UTP18 UTP3 WDR3

Column: mmc5.xlsx-GO_unique_WT_KDM5A_binders-Unnamed_29
Genes (22): BOP1 DDX18 DDX47 DDX49 DDX54 EMG1 EXOSC7 MRTO4 NHP2 NOL10 NOP9 NUCLEOLIN PIN4 POLR1A POLR1B POP5 RPS15 TP53 UTP14A UTP18 UTP3 WDR3

Column: mmc5.xlsx-GO_unique_WT_KDM5A_binders-Unnamed_31
Genes (19): BOP1 DDX18 DDX47 DDX49 DDX54 EMG1 EXOSC7 MRTO4 NHP2 NOL10 NOP9 NUCLEOLIN PIN4 POP5 RPS15 UTP14A UTP18 UTP3 WDR3

Column: mmc5.xlsx-GO_unique_WT_KDM5A_binders-Unnamed_35
Genes (29): CEP41 DCTN3 ENSA HAUS1 HAUS8 IST1 KIF23 KIF2C KPNB1 MAPRE1 NCAPD3 NUP160 NUP214 PPP1CB PPP2R2A PSMB6 PSMC5 PSMD7 PSME2 RFC5 RPS27A SKA2 SKP1 SPAST STAG2 TNPO1 TP53 TUBB4A TUBB4B

Column: mmc5.xlsx-GO_unique_WT_KDM5A_binders-Unnamed_37
Genes (26): BOP1 DDX18 DDX31 DDX47 DDX49 DDX54 EMG1 EXOSC7 GNL2 MRPL10 MRTO4 NHP2 NOL10 NOP9 NUCLEOLIN PAK1IP1 PIN4 POP5 RPL38 RPS15 SURF6 USP16 UTP14A UTP18 UTP3 WDR3

Column: mmc5.xlsx-GO_unique_WT_KDM5A_binders-Unnamed_39
Genes (31): AIMP2 ASCC3 BZW2 CNOT11 EEF1E1 EEF2 FMR1 GARS1 GUF1 HNRNPU IFRD2 MCTS1 MRPL10 MRPL11 MRPL23 MRPL46 MRPL50 MRPL54 MRPS10 MRPS24 MRPS34 NUCLEOLIN RARS2 RPL22L1 RPL38 RPLP2 RPS15 RPS27A TCF25 USP16 WARS1

Column: mmc5.xlsx-GO_unique_MUT_KDM5A_binders-Unnamed_1
Genes (40): AGO2 ATXN2 CPSF6 CPSF7 CSTF2T DXO ETF1 FECH FUBP1 FXR1 FYTTD1 GEMIN5 HNRNPC HNRNPK HNRNPL HNRNPLL HNRNPM IGF2BP2 ILF3 KHDRBS3 KHSRP LARP7 LIN28B LUC7L MRPL13 NSRP1 PARN PCBP1 POLDIP3 PTBP1 PTBP2 PTBP3 RNPS1 RPS14 STAU1 STAU2 SYNCRIP TIAL1 YTHDF1 YTHDF2

Column: mmc5.xlsx-GO_unique_MUT_KDM5A_binders-Unnamed_3
Genes (19): FAU MRPL1 MRPL13 MRPL14 MRPL3 MRPL34 MRPL37 MRPL49 MRPL55 RPL23 RPL26L1 RPL35A RPL36 RPL36A RPS12 RPS14 RPS25 RPS27L RPS9

Column: mmc5.xlsx-GO_unique_MUT_KDM5A_binders-Unnamed_5
Genes (18): AFG2A AGO2 CCDC47 CPSF6 ETF1 FXR1 GEMIN5 HNRNPC HNRNPK LETMD1 MRRF NEMF OXA1L PPIH SND1 SNRPD2 STAU2 YTHDF1

Column: mmc5.xlsx-GO_unique_MUT_KDM5A_binders-Unnamed_7
Genes (57): AGO2 ANKZF1 ATXN2 CNOT1 CNOT3 DNAJC3 DRG1 EIF4A2 EIF4H ELP1 ETF1 FAU FECH FXR1 GEMIN5 HARS1 IGF2BP2 ILF3 MRPL1 MRPL13 MRPL14 MRPL3 MRPL34 MRPL37 MRPL49 MRPL55 MRRF NEMF NGRN NSUN4 PAIP1 PML POLDIP3 PRKDC PTBP1 RBM4B RPL23 RPL26L1 RPL35A RPL36 RPL36A RPS12 RPS14 RPS25 RPS27L RPS9 RRBP1 SARNP SYNCRIP TARBP2 TARS1 TCOF1 TRIP4 VARS1 XRN1 YTHDF1 YTHDF2

Column: mmc5.xlsx-GO_unique_MUT_KDM5A_binders-Unnamed_9
Genes (75): AGO2 C9orf78 CDKN2A CPSF3 CPSF6 CPSF7 CSTF2T CWF19L2 DDX42 DUS2 ELP1 FIP1L1 FRG1 GEMIN5 GEMIN6 HNRNPC HNRNPH1 HNRNPH2 HNRNPH3 HNRNPK HNRNPL HNRNPLL HNRNPM HNRNPUL2 KHDRBS3 KHSRP LARP7 LIN28B LSM2 LUC7L METTL16 MFAP1 NOL7 NPM3 NSRP1 NSUN4 NSUN6 NUP155 PARN PCBP1 PLRG1 POP1 PPIH PRKDC PRPF3 PTBP1 PTBP2 PTBP3 PWP1 RALY RBM17 RBM4B RBMXL1 RIOK1 RNPS1 RPL35A RPP38 RPRD1B RPS14 RPS25 SLU7 SNRNP40 SNRPD2 SRSF2 SUGP1 SYNCRIP TARBP2 THUMPD1 TRUB1 U2AF1 U2AF2 WDR33 XRN1 YRDC YTHDF2

Column: mmc5.xlsx-GO_unique_MUT_KDM5A_binders-Unnamed_11
Genes (42): C9orf78 CWF19L2 DDX42 FRG1 GEMIN5 GEMIN6 HNRNPC HNRNPH1 HNRNPH2 HNRNPH3 HNRNPK HNRNPL HNRNPLL HNRNPM HNRNPUL2 KHDRBS3 KHSRP LARP7 LSM2 LUC7L METTL16 MFAP1 NSRP1 PLRG1 PPIH PRPF3 PTBP1 PTBP2 PTBP3 RALY RBM17 RBM4B RBMXL1 RNPS1 SLU7 SNRNP40 SNRPD2 SRSF2 SUGP1 SYNCRIP U2AF1 U2AF2

Column: mmc5.xlsx-GO_unique_MUT_KDM5A_binders-Unnamed_13
Genes (33): AGO2 ATXN2 CNOT1 CNOT3 DNAJC3 EIF4A2 EIF4H ELP1 ETF1 FECH FXR1 GEMIN5 IGF2BP2 ILF3 MRPL13 NGRN NSUN4 PAIP1 PML POLDIP3 PRKDC PTBP1 RBM4B RPS14 RPS27L RPS9 SARNP SYNCRIP TARBP2 TCOF1 XRN1 YTHDF1 YTHDF2

Column: mmc5.xlsx-GO_unique_MUT_KDM5A_binders-Unnamed_15
Genes (25): AFG2A CDKN2A CUL4B FAU FRG1 LSG1 LTV1 METTL16 NGRN NOL7 NPM3 NSUN4 PRKDC PWP1 RIOK1 RPL26L1 RPL35A RPP38 RPS12 RPS14 RPS19BP1 RPS25 RPS27L RPS9 YTHDF2

Column: mmc5.xlsx-GO_unique_MUT_KDM5A_binders-Unnamed_17
Genes (29): BCCIP CHMP1A CHTF18 CLASP2 DRG1 ERCC3 GTF2B HMGB2 HMGB3 HNRNPC HSPA1B MAP2K7 MSH2 MSH6 NSMCE1 NUP155 PARN PCID2 PLK1 PML PRKDC RAD21 RFC4 RMDN1 SMC2 SMC5 VPS4A XRN1 YLPM1

Column: mmc5.xlsx-GO_unique_MUT_KDM5A_binders-Unnamed_19
Genes (33): BIRC6 C9orf78 CDKN2A CEP131 CHMP1A CHTF18 CPSF3 CREBBP CUL4B DRG1 ERCC3 GIT1 GTSE1 HSPA1B LARP7 MSH2 PCID2 PEBP1 PLK1 PLRG1 PML PRKDC RAD21 RINT1 RPL23 RPRD1B RPS27L SMC2 SMC5 SND1 TXLNG VPS4A YTHDF2

Column: mmc5.xlsx-GOunique_preferMUT_KDM5Abinders-Unnamed_1
Genes (16): CALR CCDC47 CCT8 DFFA DNAJB1 DNAJB6 HSP90B1 HSPA1B HSPA5 HSPA6 HSPA8 HSPA9 HSPE1 KHSRP PDCL3 WIPF1

Column: mmc5.xlsx-GOunique_preferMUT_KDM5Abinders-Unnamed_3
Genes (16): CALR CANX CCAR2 CCT8 DNAJB1 DNAJB4 DNAJB6 HSP90B1 HSPA1B HSPA5 HSPA6 HSPA8 HSPA9 HSPE1 PPIA SERPINH1

Column: mmc5.xlsx-GOunique_preferMUT_KDM5Abinders-Unnamed_5
Genes (8): EMC2 EMC7 GET3 HSPA8 IPO9 MTCH1 OXA1L PWP1

Column: mmc5.xlsx-GOunique_preferMUT_KDM5Abinders-Unnamed_7
Genes (47): ACTB AKAP8 ANAPC7 BCCIP CCT8 CDC20 CDK11B CHMP1A CHMP2A CHTF18 CLASP2 DRG1 DTD1 EML4 ERCC3 GTF2B HMGB1 HMGB2 HMGB3 HNRNPC HSPA1B KIFC1 MAP2K7 MCMBP MSH2 MSH6 NDC1 NEK7 NSMCE1 NUP155 PARN PCID2 PCNA PLK1 PML PRKDC RAD21 RFC4 RMDN1 SEH1L SMC2 SMC5 TTK VPS4A XRN1 YLPM1 ZNF207

Column: mmc5.xlsx-GOunique_preferMUT_KDM5Abinders-Unnamed_9
Genes (54): ACTB AKAP8 ANAPC7 ANKRD17 AURKAIP1 BCCIP CDC20 CDK11B CDK5RAP3 CDKN2A CHMP1A CHMP2A CLASP2 CPSF3 CREBBP CUL4B DCTN6 DRG1 EML4 EPS8 ERCC3 GTSE1 HSPA1B HSPA8 IQGAP3 KIFC1 LARP7 MAP4 MSH2 PAFAH1B1 PCID2 PCNA PEBP1 PLK1 PLRG1 PML PRKDC RAB35 RAD21 REEP4 RINT1 RMDN1 RNASEH2B RPS27L RPS6 SEH1L SEPTIN6 SMC2 SMC5 SON TTK VPS4A WAC ZNF207
